Paper: PMC12501088 (part 2 of 3)
Gene lists read by software from the paper's tables and supplementary files (Rummagene). Names were converted to human gene symbols, whatever the organism studied; row order is not kept.

Column: 262_2025_4187_MOESM6_ESM.xlsx-marker-Unnamed_0
Genes (1645): A1BG AATF ABCC1 ABCC11 ABHD17A ABI1 ABI3 ABLIM1 ABRACL ABTB1 ACADVL ACAP1 ACAP2 ACIN1 ACTN1 ACTN4 ACTR2 ADAR ADD1 ADGRE5 ADK ADRM1 AHNAK AHSA1 AIF1 AIP AKAP13 AKAP9 AKIRIN1 AKIRIN2 AKNA AKT3 ALDOA ALG13 ALKBH7 ALOX5AP ALYREF ANAPC11 ANKHD1 ANKRD12 ANKRD13D ANKRD37 ANP32A ANP32B ANXA1 ANXA11 ANXA2 ANXA2R ANXA5 ANXA6 ANXA7 AOAH AP1G2 AP1M1 AP2M1 AP2S1 AP3S1 APBA2 APBB1 APBB1IP APEX1 APH1A APMAP APOBEC3G APOO AQP3 ARAP2 ARB2A AREG ARF1 ARF5 ARF6 ARGLU1 ARHGAP15 ARHGAP25 ARHGAP26 ARHGAP30 ARHGAP45 ARHGAP9 ARHGDIA ARID1B ARID4A ARID4B ARID5B ARIH1 ARIH2 ARL4A ARL4C ARL4D ARL6IP1 ARL6IP5 ARMH1 ARPC1B ARPC2 ARPC3 ARPC4 ARPC5 ARPC5L ARRDC1 ARRDC2 ASH1L ASXL1 ASXL2 ATF6B ATF7IP ATG5 ATP11B ATP1B3 ATP2A3 ATP2B1 ATP2B4 ATP5F1A ATP5F1C ATP5F1E ATP5IF1 ATP5MF ATP5MG ATP5MK ATP5PD ATP5PF ATP5PO ATP6V0B ATP6V0C ATP6V0E1 ATRX ATXN1 B2M B3GNT2 B4GALT1 BABAM2 BACC1 BACH2 BANP BATF BAX BAZ1A BBLN BCAP31 BCAS2 BCAS4 BCL2 BCL7C BDP1 BEX2 BEX3 BEX4 BICDL1 BIRC2 BIRC3 BIRC6 BLOC1S1 BNIP3L BORCS5 BRD2 BRD4 BRK1 BRWD1 BSG BST2 BTF3 BTG2 BTG3 BTN3A1 BTN3A2 BUB3 BUD31 C11orf98 C12orf57 C12orf75 C18orf32 C19orf53 C1QBP C1orf162 CACYBP CALM1 CALM2 CALM3 CALR CAMK4 CANX CAP1 CAPN2 CAPNS1 CAPZA1 CAPZB CARD11 CARD16 CARD8 CARHSP1 CARS1 CASK CASP1 CASP4 CASP8 CAST CBLB CCDC107 CCDC12 CCDC57 CCDC85B CCDC88C CCDC91 CCL3 CCL3L1 CCL4 CCL4L2 CCL5 CCM2 CCND3 CCNDBP1 CCNG1 CCNH CCNL1 CCR7 CCSER2 CCT2 CCT3 CCT8 CD164 CD2 CD247 CD248 CD27 CD28 CD38 CD3D CD44 CD47 CD5 CD53 CD55 CD63 CD69 CD7 CD74 CD81 CD82 CD83 CD84 CD8A CD8B CD96 CD99 CDC14A CDC42 CDC42EP3 CDC42SE2 CDK13 CDK17 CDK2AP2 CDKN1B CDKN2D CDR2 CEBPB CEMIP2 CEP350 CERS6 CFL1 CFLAR CGGBP1 CHCHD10 CHCHD2 CHI3L2 CHIC2 CHKB CHMP1B CHMP4A CHMP7 CHORDC1 CHST11 CHST12 CIAO2B CIAPIN1 CITED2 CKLF CLDND1 CLEC2B CLEC2D CLIC1 CLNS1A CLTA CLTB CMC1 CMC2 CMTM3 CMTM7 CNIH1 CNOT2 CNOT6L CNPPD1 CNST CNTRL COG5 COMMD6 COMMD7 COPA COPE COPS6 COPZ1 COQ10B CORO1A CORO1B CORO7 COTL1 COX17 COX4I1 COX5A COX6C COX7C COX8A CR2 CREM CRIP1 CRLF3 CROCC CRTAM CRTC3 CRYBG1 CSK CSNK2B CST7 CSTB CTBP1 CTCF CTDSP1 CTLA4 CTSA CTSC CTSD CTSS CTSW CUL3 CXCR3 CXCR6 CYBA CYBC1 CYLD CYRIB DAZAP2 DBI DCP2 DCTN2 DCTN3 DCXR DDT DDX17 DDX18 DDX39B DDX3X DDX6 DECR1 DEDD2 DEK DENND1C DENND2D DGCR6L DGKA DGKZ DHRS7 DIAPH1 DIP2A DNAJA1 DNAJB1 DNAJB14 DNAJB6 DNAJC1 DNAJC11 DNAJC8 DNM2 DNMT1 DNPH1 DOCK10 DOCK2 DOCK8 DOK2 DPP7 DRAP1 DTHD1 DUSP1 DUSP11 DUSP2 DUSP21 DUSP4 DUSP5 DUT DYNC1H1 DYNLL1 DYNLRB1 DYNLT1 ECH1 EEF1A1 EEF1B2 EEF1D EEF1G EEF2 EEIG1 EFHD2 EGR1 EHD1 EID1 EIF2A EIF2S3 EIF3A EIF3D EIF3E EIF3F EIF3H EIF3L EIF3M EIF4A3 EIF4B EIF4G1 EIF5 EIF5A ELF1 ELF2 ELL2 ELMO1 ELOB ELOC ELOVL5 EMB EML4 EMP3 ENSA EOMES EPC1 EPS15 ERC2 ERCC5 ERH ERN1 ERP44 ESD ESYT1 ESYT2 ETFB ETNK1 ETS1 EVI2B EVL EWSR1 EXOC4 EZR F2R FABP5 FAF1 FAM117A FAM117B FAM162A FAM177A1 FAS FAU FBL FBXO32 FBXW5 FCMR FCRL3 FCRL6 FERMT3 FGFR1OP2 FKBP11 FKBP1A FKBP8 FLNA FLOT1 FLT3LG FMNL1 FNBP1 FNBP4 FOS FOSB FOSL2 FOXN3 FOXP1 FRYL FTH1 FUBP1 FUS FXYD5 FYN G3BP2 GABARAPL1 GABARAPL2 GADD45A GADD45B GALM GAPDH GATA3 GBP2 GBP5 GDI1 GGNBP2 GIMAP4 GIMAP5 GIMAP6 GIMAP7 GIT2 GLCCI1 GLIPR1 GLS GLUD1 GMFG GMIP GNAI2 GNB1 GNB2 GNG2 GNG5 GNL3 GOLGA7 GOLGB1 GOLPH3 GON4L GPATCH8 GPBP1 GPCPD1 GPI GPR132 GPR171 GPR174 GPR18 GPR183 GPR65 GPRIN3 GPS2 GRB2 GRK2 GRK6 GSDMD GSK3B GSPT1 GSTK1 GSTP1 GUK1 GYPC GZMA GZMH GZMK GZMM H1-10 H1-2 H2AX H3-3B H4C3 HACD4 HADHA HAX1 HBP1 HBS1L HCLS1 HCST HDAC1 HERC4 HERPUD1 HERPUD2 HIF1A HIVEP2 HLA-A HLA-B HLA-C HLA-DMA HLA-DPA1 HLA-DPB1 HLA-DQA1 HLA-DQB1 HLA-DRA HLA-DRB1 HLA-DRB5 HLA-E HLA-F HM13 HMCES HMGA1 HMGB1 HMGB2 HMGN2 HMGN3 HMGN4 HNRNPA1 HNRNPA2B1 HNRNPA3 HNRNPD HNRNPF HNRNPK HNRNPL HNRNPLL HNRNPR HNRNPUL1 HNRNPUL2 HP1BP3 HPS1 HSP90AA1 HSP90AB1 HSP90B1 HSPA1A HSPA1B HSPA4 HSPA5 HSPA8 HSPD1 HSPE1 HSPH1 ICAM2 ICAM3 ICOS ID2 ID3 IDH2 IDH3G IDI1 IDS IER2 IER5 IER5L IFI16 IFI27L2 IFITM2 IFITM3 IFNG IFNGR1 IFRD1 IFT25 IGBP1 IGF2R IGFLR1 IGSF8 IKZF2 IKZF3 IL10RA IL16 IL2RB IL2RG IL32 IL6ST IL7R IMMP2L IMPDH2 INO80E INPP4B INPP5D INTS11 INTS6 IP6K2 IPCEF1 IQGAP1 IQGAP2 IRF1 IRF2 IRF3 IRF9 ISG20 IST1 ITCH ITGA4 ITGA6 ITGAL ITGAV ITGB2 ITK ITM2A ITM2C ITPKB ITSN2 IVNS1ABP JAK1 JAML JMY JPT1 JUN KANSL1 KAT6A KAT6B KCNA3 KCNAB2 KDELR1 KDELR2 KDM2A KDM5A KIF5B KLF12 KLF2 KLF3 KLF6 KLRC4 KLRD1 KLRG1 KLRK1 KMT2A KMT2E KPNA4 KPNB1 KRTCAP2 KTN1 LAG3 LAIR1 LAMP1 LAMTOR1 LAMTOR4 LAMTOR5 LAPTM4A LBH LBR LCK LCP1 LCP2 LDHB LDLRAD4 LDLRAP1 LEF1 LENG8 LEPROTL1 LIME1 LIMS1 LITAF LMAN2 LMBR1 LMBRD1 LMF2 LMTK3 LNPEP LPIN2 LPP LRBA LRP10 LRRC8C LSM14A LSM2 LSM4 LSM5 LSM8 LSP1 LSR LTA4H LTB LUC7L2 LY6E LY9 LYAR LYPD3 LYST MACF1 MACROH2A1 MAF MAF1 MAL MALT1 MAML2 MAN2A1 MAP1LC3A MAP1LC3B MAP2K2 MAP3K5 MAP3K8 MAP4K1 MAPK1 MAPK11 MAPK1IP1L MAPRE2 MAT2A MAT2B MATK MBD5 MBNL1 MBP MCL1 MCRIP1 MDFIC MDH1 MDH2 MEA1 MEAF6 MECP2 MED15 METTL23 METTL9 MFNG MGAT4A MGAT5 MGST3 MIEN1 MLF2 MMP24OS MOB1A MOB4 MORF4L2 MRPL10 MRPL18 MRPL3 MRPL41 MRPS24 MRPS6 MSL3 MSN MT-CO1 MT-ND1 MT-ND5 MT-ND6 MTPN MXD4 MYADM MYC MYCBP2 MYDGF MYL12B MYL6 MYO1F MYO1G MYO9B N4BP1 NAA10 NAA16 NAA38 NAA50 NACA NAMPT NAP1L1 NAP1L4 NAPA NCK1 NCKAP1L NCOA1 NCOA2 NCOA3 NCOR1 NCOR2 NDFIP1 NDUFA12 NDUFA13 NDUFA3 NDUFA6 NDUFA7 NDUFB10 NDUFB5 NDUFB6 NDUFC1 NDUFC2 NDUFS6 NDUFS7 NDUFV2 NEDD8 NEDD9 NEK7 NELFCD NELL2 NEU1 NFAT5 NFATC1 NFATC2 NFATC3 NFE2L2 NFKB1 NFKBIA NHERF1 NHP2 NIBAN1 NIN NINJ1 NKG7 NKTR NLRC5 NME2 NOLC1 NOP10 NOP53 NOP58 NOSIP NPAT NPM1 NR3C1 NR4A1 NR4A2 NR4A3 NRBP1 NRDC NSA2 NSD1 NSD3 NSG1 NSMCE1 NSMCE3 NT5C NUCB1 NUCB2 NUDT21 NUFIP2 NUP58 NUP98 NUTF2 NXT1 OAZ1 OCIAD2 ODC1 ODF2L OFD1 OGA OGT OPTN ORAI1 OS9 OSBPL8 OSER1 OTUB1 OXA1L OXNAD1 P2RY10 P2RY8 P4HB PABPC1 PABPC4 PAFAH1B1 PAG1 PAK2 PAM PAPOLA PARK7 PARP1 PARP11 PARP8 PARVG PASK PAXX PBX4 PBXIP1 PCBP2 PCED1B PCGF5 PCNX1 PCNX4 PCSK7 PDAP1 PDCD1 PDCD4 PDE3B PDE4B PDE4D PDIA3 PDIA6 PDLIM2 PELI1 PER1 PET100 PFDN2 PFDN5 PFN1 PGAM1 PGGHG PHACTR2 PHF11 PHIP PHLDB3 PHTF2 PICALM PIGQ PIK3IP1 PIK3R1 PIK3R5 PIM1 PIM2 PIM3 PIN1 PIP4K2A PITPNC1 PJA2 PKM PKN1 PLAAT4 PLAC8 PLCL1 PLCL2 PLEK PLEKHA7 PLEKHJ1 PLP2 PMAIP1 PNP PNRC2 POLR2A POLR2C POLR2E POLR2G POLR2J POLR2K POMP PPA1 PPDPF PPIB PPM1B PPM1G PPP1CA PPP1CB PPP1CC PPP1R10 PPP1R12A PPP1R15A PPP1R16B PPP1R18 PPP1R2 PPP1R35 PPP1R7 PPP2CA PPP2R5C PPP3CC PPP4C PPP4R2 PPP6R1 PPP6R3 PQBP1 PRDM1 PRDM11 PRDM12 PRDX2 PRELID1 PREX1 PRF1 PRKACB PRKCA PRKCB PRKCH PRKCQ PRMT2 PRMT9 PRNP PRPF38B PRR13 PSAP PSMA1 PSMA2 PSMA3 PSMA5 PSMA6 PSMA7 PSMB1 PSMB10 PSMB2 PSMB3 PSMB6 PSMB8 PSMB9 PSMC4 PSMD13 PSMD14 PSMD4 PSMD8 PSME1 PSME2 PSMF1 PSTPIP1 PTBP3 PTDSS1 PTGER2 PTGER4 PTGES3 PTP4A2 PTPN1 PTPN2 PTPN21 PTPN22 PTPN4 PTPN6 PTPN7 PTPRC PTPRCAP PTPRJ PUF60 PUM1 PUM2 PYCARD PYCR2 PYHIN1 QTMAN RAB10 RAB11B RAB1B RAB27A RAB2A RAB37 RAB3GAP1 RAB5C RAB5IF RAB7A RAB8B RAB9A RABEP1 RABGAP1L RAC1 RAC2 RACK1 RAD21 RALA RALGDS RALY RANBP2 RAP1A RAP1GDS1 RAPGEF1 RAPGEF6 RASA1 RASAL3 RASGRP1 RASGRP2 RASSF1 RASSF5 RBBP4 RBBP6 RBBP7 RBCK1 RBM25 RBM39 RBM6 RBX1 RCAN3 RCSD1 REEP5 REL RER1 RERE RESF1 REST RETREG1 RFTN1 RGCC RGS1 RGS10 RGS11 RGS14 RGS2 RGS21 RGS22 RHBDD2 RHOA RHOB RHOC RHOF RHOG RHOT2 RICTOR RILPL2 RIN3 RIPOR2 RNASEK RNF10 RNF114 RNF115 RNF126 RNF138 RNF139 RNF149 RNF166 RNF167 RNF181 RNF187 RNF19A RNF213 RNF216 RNF4 RNF7 RNPEPL1 ROCK1 ROMO1 RORA RPA2 RPL10 RPL10A RPL11 RPL12 RPL13 RPL13A RPL14 RPL15 RPL17 RPL18 RPL18A RPL19 RPL21 RPL22 RPL23 RPL23A RPL24 RPL26 RPL27 RPL27A RPL28 RPL29 RPL3 RPL30 RPL31 RPL32 RPL34 RPL35 RPL35A RPL36 RPL36A RPL37 RPL37A RPL38 RPL39 RPL4 RPL5 RPL6 RPL7 RPL7A RPL8 RPL9 RPLP0 RPLP1 RPLP2 RPN1 RPN2 RPS10 RPS10-NUDT3 RPS11 RPS12 RPS13 RPS14 RPS15 RPS15A RPS16 RPS17 RPS18 RPS19 RPS2 RPS20 RPS21 RPS23 RPS24 RPS25 RPS27A RPS27L RPS28 RPS3 RPS3A RPS4X RPS4Y1 RPS5 RPS6 RPS6KA3 RPS7 RPS8 RPS9 RPSA RSBN1 RSBN1L RSF1 RSL1D1 RSL24D1 RSRC2 RSRP1 RTF1 RTF2 RTN4 RUNX1 RUNX2 RUNX3 S100A10 S100A11 S100A4 S100A6 S1PR1 S1PR4 SAMD3 SAMSN1 SAP30BP SARAF SARNP SASH3 SAT1 SATB1 SC5D SCAF11 SCAMP2 SCAND1 SCML1 SCML4 SCP2 SDCBP SDF4 SDHA SEC11A SEC11C SEC61B SEC61G SELENOF SELENOH SELENOT SELENOW SELL SELPLG SEM1 SENP6 SENP7 SEPTIN1 SEPTIN2 SEPTIN7 SEPTIN9 SERBP1 SERF2 SERINC1 SERINC5 SERP1 SERPINB9 SERTAD1 SETD5 SETX SF3A2 SF3B1 SF3B2 SF3B4 SFMBT2 SFPQ SFT2D1 SGK1 SH2D1A SH2D2A SH3BGRL SH3BGRL3 SH3BP1 SH3KBP1 SH3YL1 SHFL SHISA5 SHKBP1 SIAH2 SIGIRR SIK3 SIPA1 SIRPG SIT1 SKAP1 SLA SLAMF6 SLAMF7 SLBP SLC20A1 SLC25A3 SLC2A3 SLC2A4RG SLC38A1 SLC38A2 SLC44A2 SLC4A7 SLC75A1 SLC7A6 SLC9A9 SLFN5 SLTM SMAP1 SMAP2 SMARCA2 SMARCA5 SMARCC1 SMARCE1 SMC5 SMDT1 SMG1 SMIM26 SMPD1 SMS SND1 SNRK SNRNP200 SNRPA SNRPB SNRPD3 SNRPE SNRPF SNX17 SNX5 SNX6 SNX9 SOCS1 SOCS3 SON SORL1 SP100 SP140 SP3 SPATA13 SPCS2 SPCS3 SPINT2 SPN SPOCK2 SPSB3 SPTAN1 SPTBN1 SQSTM1 SRGN SRI SRP14 SRP19 SRPK2 SRRM2 SRRT SRSF3 SRSF4 SRSF7 SRSF9 SS18L2 SSBP4 SSNA1 SSPN SSR3 ST13 ST3GAL1 ST8SIA4 STAG1 STAG2 STARD7 STAT1 STAT3 STAT4 STAT5B STAU1 STIM1 STIM2 STING1 STIP1 STK10 STK17A STK24 STK38 STK4 STMN1 STMN3 STOM STT3B STUB1 STX16 STXBP2 SUB1 SUMO1 SUMO2 SUPT3H SUPT4H1 SURF4 SUSD3 SYNE1 SYNE2 SYNGR2 SYNRG SYPL1 SYTL3 TAB2 TACC1 TAF15 TAGAP TAGLN2 TALDO1 TANK TAP1 TAP2 TAPBP TAX1BP1 TBC1D1 TBC1D4 TBC1D5 TBCB TC2N TCF25 TCF7 TCIRG1 TECR TENT5C TERF2IP TESPA1 TGFB1 TGFBR2 THEM4 THEMIS THRAP3 TIGIT TIPARP TKT TLE5 TLK1 TLN1 TLR1 TMA7 TMBIM4 TMBIM6 TMCO1 TMED2 TMED4 TMED5 TMED9 TMEM109 TMEM123 TMEM131L TMEM14C TMEM160 TMEM179B TMEM243 TMEM248 TMEM258 TMEM35B TMEM50A TMEM59 TMF1 TMIGD2 TMOD3 TMSB10 TMSB4X TMX4 TNF TNFAIP3 TNFRSF14 TNFRSF1B TNFSF12 TNFSF8 TNFSF9 TNIK TNIP1 TNKS TNKS2 TOB1 TOMM22 TOMM5 TOP1 TOX TPI1 TPM3 TPR TPST2 TPT1 TRA2A TRA2B TRABD2A TRADD TRAF1 TRAF5 TRAM1 TRAPPC1 TRAPPC10 TRAPPC11 TRAPPC6A TRAT1 TRERF1 TRIM22 TRIM28 TRIM44 TRIR TRPC4AP TRPS1 TSC22D3 TSC22D4 TSEN54 TSPAN5 TSPO TSPYL1 TTC1 TTC17 TTC39C TUBA1C TUBA4A TUBB4B TXK TXN TXN2 TXNIP UBA52 UBASH3A UBB UBC UBE2A UBE2B UBE2I UBE2K UBE2L3 UBE2L6 UBE2N UBE2R2 UBE2S UBL5 UBR2 UBXN4 UCP2 UQCRB UQCRC1 UQCRFS1 UQCRH USP24 USP3 UTRN UXT VAMP2 VAMP5 VCP VDAC1 VIM VMP1 VOPP1 VPS13B VPS13C VPS28 VPS29 VPS36 VSIR WAC WAPL WAS WBP2 WDR11 WDR74 WDR83OS WIPF1 WNK1 WSB1 WTAP XBP1 XCL2 XRN1 YARS1 YBX3 YPEL3 YPEL5 YWHAB YWHAE YWHAQ YWHAZ YY1 ZBTB1 ZBTB10 ZBTB38 ZBTB7A ZC3H12A ZC3H7A ZEB2 ZFAND1 ZFAND3 ZFAND6 ZFP36 ZFP36L2 ZFR ZMAT2 ZMYM2 ZNF10 ZNF207 ZNF217 ZNF292 ZNF609 ZNF655 ZNF831 ZNHIT1 ZNRF2

Column: 262_2025_4187_MOESM6_ESM.xlsx-marker-gene
Genes (1618): A1BG AATF ABCC1 ABHD17A ABI1 ABI3 ABLIM1 ABRACL ABTB1 ACADVL ACAP1 ACAP2 ACIN1 ACTN1 ACTN4 ACTR2 ADAR ADD1 ADGRE5 ADK ADRM1 AHNAK AHSA1 AIF1 AIP AKAP13 AKAP9 AKIRIN1 AKIRIN2 AKNA AKT3 ALDOA ALG13 ALKBH7 ALOX5AP ALYREF ANAPC11 ANKHD1 ANKRD12 ANKRD13D ANKRD37 ANP32A ANP32B ANXA1 ANXA2 ANXA2R ANXA5 ANXA6 ANXA7 AOAH AP1G2 AP1M1 AP2M1 AP2S1 AP3S1 APBA2 APBB1 APBB1IP APEX1 APH1A APMAP APOBEC3G APOO AQP3 ARAP2 ARB2A AREG ARF1 ARF5 ARF6 ARGLU1 ARHGAP15 ARHGAP25 ARHGAP26 ARHGAP30 ARHGAP45 ARHGAP9 ARHGDIA ARID1B ARID4A ARID4B ARID5B ARIH1 ARIH2 ARL4A ARL4C ARL4D ARL6IP1 ARL6IP5 ARMH1 ARPC1B ARPC2 ARPC3 ARPC4 ARPC5 ARPC5L ARRDC1 ARRDC2 ASH1L ASXL1 ASXL2 ATF6B ATF7IP ATG5 ATP11B ATP1B3 ATP2A3 ATP2B1 ATP2B4 ATP5F1A ATP5F1C ATP5F1E ATP5IF1 ATP5MF ATP5MG ATP5MK ATP5PD ATP5PF ATP5PO ATP6V0B ATP6V0C ATP6V0E1 ATRX ATXN1 B2M B3GNT2 B4GALT1 BABAM2 BACC1 BACH2 BANP BATF BAX BAZ1A BBLN BCAP31 BCAS2 BCAS4 BCL2 BCL7C BDP1 BEX2 BEX3 BEX4 BICDL1 BIRC2 BIRC3 BIRC6 BLOC1S1 BNIP3L BORCS5 BRD2 BRD4 BRK1 BRWD1 BSG BST2 BTF3 BTG2 BTG3 BTN3A1 BTN3A2 BUB3 BUD31 C11orf98 C12orf57 C12orf75 C18orf32 C19orf53 C1QBP C1orf162 CACYBP CALM1 CALM2 CALM3 CALR CAMK4 CANX CAP1 CAPN2 CAPNS1 CAPZA1 CAPZB CARD11 CARD16 CARD8 CARHSP1 CARS1 CASK CASP1 CASP4 CASP8 CAST CBLB CCDC107 CCDC12 CCDC57 CCDC85B CCDC88C CCDC91 CCL3 CCL3L1 CCL4 CCL4L2 CCL5 CCM2 CCND3 CCNDBP1 CCNG1 CCNH CCNL1 CCR7 CCSER2 CCT2 CCT3 CCT8 CD164 CD2 CD247 CD248 CD27 CD28 CD38 CD3D CD44 CD47 CD5 CD53 CD55 CD63 CD69 CD7 CD74 CD81 CD82 CD83 CD84 CD8A CD8B CD96 CD99 CDC14A CDC42 CDC42EP3 CDC42SE2 CDK13 CDK17 CDK2AP2 CDKN1B CDKN2D CDR2 CEBPB CEMIP2 CEP350 CERS6 CFL1 CFLAR CGGBP1 CHCHD10 CHCHD2 CHI3L2 CHIC2 CHKB CHMP1B CHMP4A CHMP7 CHORDC1 CHST11 CHST12 CIAO2B CIAPIN1 CITED2 CKLF CLDND1 CLEC2B CLEC2D CLIC1 CLNS1A CLTA CLTB CMC1 CMC2 CMTM3 CMTM7 CNIH1 CNOT2 CNOT6L CNPPD1 CNST CNTRL COG5 COMMD6 COMMD7 COPA COPE COPS6 COPZ1 COQ10B CORO1A CORO1B CORO7 COTL1 COX17 COX4I1 COX5A COX6C COX7C COX8A CREM CRIP1 CRLF3 CROCC CRTAM CRTC3 CRYBG1 CSK CSNK2B CST7 CSTB CTBP1 CTCF CTDSP1 CTLA4 CTSA CTSC CTSD CTSS CTSW CUL3 CXCR3 CXCR6 CYBA CYBC1 CYLD CYRIB DAZAP2 DBI DCP2 DCTN2 DCTN3 DCXR DDT DDX17 DDX18 DDX39B DDX3X DDX6 DECR1 DEDD2 DEK DENND1C DENND2D DGCR6L DGKA DGKZ DHRS7 DIAPH1 DIP2A DNAJA1 DNAJB1 DNAJB14 DNAJB6 DNAJC1 DNAJC8 DNM2 DNMT1 DNPH1 DOCK10 DOCK2 DOCK8 DOK2 DPP7 DRAP1 DTHD1 DUSP1 DUSP2 DUSP4 DUSP5 DUT DYNC1H1 DYNLL1 DYNLRB1 DYNLT1 ECH1 EEF1A1 EEF1B2 EEF1D EEF1G EEF2 EEIG1 EFHD2 EGR1 EHD1 EID1 EIF2A EIF2S3 EIF3A EIF3D EIF3E EIF3F EIF3H EIF3L EIF3M EIF4A3 EIF4B EIF4G1 EIF5 EIF5A ELF1 ELF2 ELL2 ELMO1 ELOB ELOC ELOVL5 EMB EML4 EMP3 ENSA EOMES EPC1 EPS15 ERCC5 ERH ERN1 ERP44 ESD ESYT1 ESYT2 ETFB ETNK1 ETS1 EVI2B EVL EWSR1 EXOC4 EZR F2R FABP5 FAF1 FAM117A FAM117B FAM162A FAM177A1 FAS FAU FBL FBXO32 FBXW5 FCMR FCRL3 FCRL6 FERMT3 FGFR1OP2 FKBP11 FKBP1A FKBP8 FLNA FLOT1 FLT3LG FMNL1 FNBP1 FNBP4 FOS FOSB FOSL2 FOXN3 FOXP1 FRYL FTH1 FUBP1 FUS FXYD5 FYN G3BP2 GABARAPL1 GABARAPL2 GADD45A GADD45B GALM GAPDH GATA3 GBP2 GBP5 GDI1 GGNBP2 GIMAP4 GIMAP5 GIMAP6 GIMAP7 GIT2 GLCCI1 GLIPR1 GLS GLUD1 GMFG GMIP GNAI2 GNB1 GNB2 GNG2 GNG5 GNL3 GOLGA7 GOLGB1 GOLPH3 GON4L GPATCH8 GPBP1 GPCPD1 GPI GPR132 GPR171 GPR174 GPR18 GPR183 GPR65 GPRIN3 GPS2 GRB2 GRK2 GRK6 GSDMD GSK3B GSPT1 GSTK1 GSTP1 GUK1 GYPC GZMA GZMH GZMK GZMM H1-10 H1-2 H2AX H3-3B H4C3 HACD4 HADHA HAX1 HBP1 HBS1L HCLS1 HCST HDAC1 HERC4 HERPUD1 HERPUD2 HIF1A HIVEP2 HLA-A HLA-B HLA-C HLA-DMA HLA-DPA1 HLA-DPB1 HLA-DQA1 HLA-DQB1 HLA-DRA HLA-DRB1 HLA-DRB5 HLA-E HLA-F HM13 HMCES HMGA1 HMGB1 HMGB2 HMGN2 HMGN3 HMGN4 HNRNPA1 HNRNPA2B1 HNRNPA3 HNRNPD HNRNPF HNRNPK HNRNPL HNRNPLL HNRNPR HNRNPUL1 HNRNPUL2 HP1BP3 HPS1 HSP90AA1 HSP90AB1 HSP90B1 HSPA1A HSPA1B HSPA4 HSPA5 HSPA8 HSPD1 HSPE1 HSPH1 ICAM2 ICAM3 ICOS ID2 ID3 IDH2 IDH3G IDI1 IDS IER2 IER5 IER5L IFI16 IFI27L2 IFITM2 IFITM3 IFNG IFNGR1 IFRD1 IFT25 IGBP1 IGF2R IGFLR1 IGSF8 IKZF2 IKZF3 IL10RA IL16 IL2RB IL2RG IL32 IL6ST IL7R IMMP2L IMPDH2 INO80E INPP4B INPP5D INTS11 INTS6 IP6K2 IPCEF1 IQGAP1 IQGAP2 IRF1 IRF2 IRF3 IRF9 ISG20 IST1 ITCH ITGA4 ITGA6 ITGAL ITGB2 ITK ITM2A ITM2C ITPKB ITSN2 IVNS1ABP JAK1 JAML JMY JPT1 JUN KANSL1 KAT6A KAT6B KCNA3 KCNAB2 KDELR1 KDELR2 KDM2A KDM5A KIF5B KLF12 KLF2 KLF3 KLF6 KLRC4 KLRD1 KLRG1 KLRK1 KMT2A KMT2E KPNA4 KPNB1 KRTCAP2 KTN1 LAG3 LAIR1 LAMP1 LAMTOR1 LAMTOR4 LAMTOR5 LAPTM4A LBH LBR LCK LCP1 LCP2 LDHB LDLRAD4 LDLRAP1 LEF1 LENG8 LEPROTL1 LIME1 LIMS1 LITAF LMAN2 LMBR1 LMBRD1 LMF2 LNPEP LPIN2 LPP LRBA LRP10 LRRC8C LSM14A LSM2 LSM4 LSM5 LSM8 LSP1 LSR LTA4H LTB LUC7L2 LY6E LY9 LYAR LYPD3 LYST MACF1 MACROH2A1 MAF MAF1 MAL MALT1 MAML2 MAN2A1 MAP1LC3A MAP1LC3B MAP2K2 MAP3K5 MAP3K8 MAP4K1 MAPK1 MAPK1IP1L MAPRE2 MAT2A MAT2B MATK MBD5 MBNL1 MBP MCL1 MCRIP1 MDFIC MDH1 MDH2 MEA1 MEAF6 MECP2 MED15 METTL23 METTL9 MFNG MGAT4A MGAT5 MGST3 MIEN1 MLF2 MMP24OS MOB1A MOB4 MORF4L2 MRPL10 MRPL18 MRPL3 MRPL41 MRPS24 MRPS6 MSL3 MSN MT-CO1 MT-ND1 MT-ND5 MT-ND6 MTPN MXD4 MYADM MYC MYCBP2 MYDGF MYL12B MYL6 MYO1F MYO1G MYO9B N4BP1 NAA10 NAA16 NAA38 NAA50 NACA NAMPT NAP1L1 NAP1L4 NAPA NCK1 NCKAP1L NCOA1 NCOA2 NCOA3 NCOR1 NCOR2 NDFIP1 NDUFA12 NDUFA13 NDUFA3 NDUFA6 NDUFA7 NDUFB10 NDUFB5 NDUFB6 NDUFC1 NDUFC2 NDUFS6 NDUFS7 NDUFV2 NEDD8 NEDD9 NEK7 NELFCD NELL2 NEU1 NFAT5 NFATC1 NFATC2 NFATC3 NFE2L2 NFKB1 NFKBIA NHERF1 NHP2 NIBAN1 NIN NKG7 NKTR NLRC5 NME2 NOLC1 NOP10 NOP53 NOP58 NOSIP NPAT NPM1 NR3C1 NR4A1 NR4A2 NR4A3 NRBP1 NRDC NSA2 NSD1 NSD3 NSG1 NSMCE1 NSMCE3 NT5C NUCB1 NUCB2 NUDT21 NUFIP2 NUP58 NUP98 NUTF2 NXT1 OAZ1 OCIAD2 ODC1 ODF2L OFD1 OGA OGT OPTN ORAI1 OS9 OSBPL8 OSER1 OTUB1 OXA1L OXNAD1 P2RY10 P2RY8 P4HB PABPC1 PABPC4 PAFAH1B1 PAG1 PAK2 PAM PAPOLA PARK7 PARP1 PARP8 PARVG PASK PAXX PBX4 PBXIP1 PCBP2 PCED1B PCGF5 PCNX1 PCNX4 PCSK7 PDAP1 PDCD1 PDCD4 PDE3B PDE4B PDE4D PDIA3 PDIA6 PDLIM2 PELI1 PER1 PET100 PFDN2 PFDN5 PFN1 PGAM1 PGGHG PHACTR2 PHF11 PHIP PHLDB3 PHTF2 PICALM PIK3IP1 PIK3R1 PIK3R5 PIM1 PIM2 PIM3 PIN1 PIP4K2A PITPNC1 PJA2 PKM PKN1 PLAAT4 PLAC8 PLCL1 PLCL2 PLEK PLEKHA7 PLEKHJ1 PLP2 PMAIP1 PNP PNRC2 POLR2A POLR2C POLR2E POLR2G POLR2J POLR2K POMP PPA1 PPDPF PPIB PPM1B PPM1G PPP1CA PPP1CB PPP1CC PPP1R10 PPP1R12A PPP1R15A PPP1R16B PPP1R18 PPP1R2 PPP1R35 PPP1R7 PPP2CA PPP2R5C PPP3CC PPP4C PPP4R2 PPP6R1 PPP6R3 PQBP1 PRDM1 PRDX2 PRELID1 PREX1 PRF1 PRKACB PRKCA PRKCB PRKCH PRKCQ PRMT2 PRMT9 PRNP PRPF38B PRR13 PSAP PSMA1 PSMA2 PSMA3 PSMA5 PSMA6 PSMA7 PSMB1 PSMB10 PSMB2 PSMB3 PSMB6 PSMB8 PSMB9 PSMC4 PSMD13 PSMD4 PSMD8 PSME1 PSME2 PSMF1 PSTPIP1 PTBP3 PTDSS1 PTGER2 PTGER4 PTGES3 PTP4A2 PTPN1 PTPN2 PTPN22 PTPN4 PTPN6 PTPN7 PTPRC PTPRCAP PTPRJ PUF60 PUM1 PUM2 PYCARD PYCR2 PYHIN1 QTMAN RAB10 RAB11B RAB1B RAB27A RAB2A RAB37 RAB3GAP1 RAB5C RAB5IF RAB7A RAB8B RAB9A RABEP1 RABGAP1L RAC1 RAC2 RACK1 RAD21 RALA RALGDS RALY RANBP2 RAP1A RAP1GDS1 RAPGEF1 RAPGEF6 RASA1 RASAL3 RASGRP1 RASGRP2 RASSF1 RASSF5 RBBP4 RBBP6 RBBP7 RBCK1 RBM25 RBM39 RBM6 RBX1 RCAN3 RCSD1 REEP5 REL RER1 RERE RESF1 REST RETREG1 RFTN1 RGCC RGS1 RGS10 RGS14 RGS2 RHBDD2 RHOA RHOB RHOC RHOF RHOG RHOT2 RICTOR RILPL2 RIN3 RIPOR2 RNASEK RNF10 RNF114 RNF115 RNF126 RNF138 RNF139 RNF149 RNF166 RNF167 RNF181 RNF187 RNF19A RNF213 RNF216 RNF4 RNF7 RNPEPL1 ROCK1 ROMO1 RORA RPA2 RPL10 RPL10A RPL11 RPL12 RPL13 RPL13A RPL14 RPL15 RPL17 RPL18 RPL18A RPL19 RPL21 RPL22 RPL23 RPL23A RPL24 RPL26 RPL27 RPL27A RPL28 RPL29 RPL3 RPL30 RPL31 RPL32 RPL34 RPL35 RPL35A RPL36 RPL36A RPL37 RPL37A RPL38 RPL39 RPL4 RPL5 RPL6 RPL7 RPL7A RPL8 RPL9 RPLP0 RPLP1 RPLP2 RPN1 RPN2 RPS10 RPS10-NUDT3 RPS11 RPS12 RPS13 RPS14 RPS15 RPS15A RPS16 RPS17 RPS18 RPS19 RPS2 RPS20 RPS21 RPS23 RPS24 RPS25 RPS27A RPS27L RPS28 RPS3 RPS3A RPS4X RPS4Y1 RPS5 RPS6 RPS6KA3 RPS7 RPS8 RPS9 RPSA RSBN1 RSBN1L RSF1 RSL1D1 RSL24D1 RSRC2 RSRP1 RTF1 RTF2 RTN4 RUNX1 RUNX2 RUNX3 S100A10 S100A11 S100A4 S100A6 S1PR1 S1PR4 SAMD3 SAMSN1 SAP30BP SARAF SARNP SASH3 SAT1 SATB1 SC5D SCAF11 SCAMP2 SCAND1 SCML1 SCML4 SCP2 SDCBP SDF4 SDHA SEC11A SEC11C SEC61B SEC61G SELENOF SELENOH SELENOT SELENOW SELL SELPLG SEM1 SENP6 SENP7 SEPTIN1 SEPTIN2 SEPTIN7 SEPTIN9 SERBP1 SERF2 SERINC1 SERINC5 SERP1 SERPINB9 SERTAD1 SETD5 SETX SF3A2 SF3B1 SF3B2 SF3B4 SFMBT2 SFPQ SFT2D1 SGK1 SH2D1A SH2D2A SH3BGRL SH3BGRL3 SH3BP1 SH3KBP1 SH3YL1 SHFL SHISA5 SHKBP1 SIAH2 SIGIRR SIK3 SIPA1 SIRPG SIT1 SKAP1 SLA SLAMF6 SLAMF7 SLBP SLC20A1 SLC25A3 SLC2A3 SLC2A4RG SLC38A1 SLC38A2 SLC44A2 SLC4A7 SLC75A1 SLC7A6 SLC9A9 SLFN5 SLTM SMAP1 SMAP2 SMARCA2 SMARCA5 SMARCC1 SMARCE1 SMC5 SMDT1 SMG1 SMIM26 SMPD1 SMS SND1 SNRK SNRNP200 SNRPA SNRPB SNRPD3 SNRPE SNRPF SNX17 SNX5 SNX6 SNX9 SOCS1 SOCS3 SON SORL1 SP100 SP140 SP3 SPATA13 SPCS2 SPCS3 SPINT2 SPN SPOCK2 SPSB3 SPTAN1 SPTBN1 SQSTM1 SRGN SRI SRP14 SRP19 SRPK2 SRRM2 SRRT SRSF3 SRSF4 SRSF7 SRSF9 SS18L2 SSBP4 SSNA1 SSR3 ST13 ST3GAL1 ST8SIA4 STAG1 STAG2 STARD7 STAT1 STAT3 STAT4 STAT5B STAU1 STIM1 STIM2 STING1 STIP1 STK10 STK17A STK24 STK38 STK4 STMN1 STMN3 STOM STT3B STUB1 STX16 STXBP2 SUB1 SUMO1 SUMO2 SUPT3H SUPT4H1 SURF4 SUSD3 SYNE1 SYNE2 SYNGR2 SYNRG SYPL1 SYTL3 TAB2 TACC1 TAF15 TAGAP TAGLN2 TALDO1 TANK TAP1 TAP2 TAPBP TAX1BP1 TBC1D1 TBC1D4 TBC1D5 TBCB TC2N TCF25 TCF7 TCIRG1 TECR TENT5C TERF2IP TESPA1 TGFB1 TGFBR2 THEM4 THEMIS THRAP3 TIGIT TIPARP TKT TLE5 TLK1 TLN1 TMA7 TMBIM4 TMBIM6 TMCO1 TMED2 TMED4 TMED5 TMED9 TMEM109 TMEM123 TMEM131L TMEM14C TMEM160 TMEM179B TMEM243 TMEM248 TMEM258 TMEM35B TMEM50A TMEM59 TMF1 TMIGD2 TMOD3 TMSB10 TMSB4X TMX4 TNF TNFAIP3 TNFRSF14 TNFRSF1B TNFSF12 TNFSF8 TNFSF9 TNIK TNIP1 TNKS2 TOB1 TOMM22 TOMM5 TOP1 TOX TPI1 TPM3 TPR TPST2 TPT1 TRA2A TRA2B TRABD2A TRADD TRAF1 TRAF5 TRAM1 TRAPPC1 TRAPPC10 TRAPPC6A TRAT1 TRERF1 TRIM22 TRIM28 TRIM44 TRIR TRPC4AP TRPS1 TSC22D3 TSC22D4 TSEN54 TSPAN5 TSPO TSPYL1 TTC17 TTC39C TUBA1C TUBA4A TUBB4B TXK TXN TXN2 TXNIP UBA52 UBASH3A UBB UBC UBE2A UBE2B UBE2I UBE2L3 UBE2L6 UBE2N UBE2R2 UBE2S UBL5 UBR2 UBXN4 UCP2 UQCRB UQCRC1 UQCRFS1 UQCRH USP24 USP3 UTRN UXT VAMP2 VAMP5 VCP VDAC1 VIM VMP1 VOPP1 VPS13B VPS13C VPS28 VPS29 VPS36 VSIR WAC WAPL WAS WBP2 WDR74 WDR83OS WIPF1 WNK1 WSB1 WTAP XBP1 XCL2 XRN1 YARS1 YBX3 YPEL3 YPEL5 YWHAB YWHAE YWHAQ YWHAZ YY1 ZBTB1 ZBTB10 ZBTB38 ZBTB7A ZC3H12A ZC3H7A ZEB2 ZFAND1 ZFAND3 ZFAND6 ZFP36 ZFP36L2 ZFR ZMAT2 ZMYM2 ZNF10 ZNF207 ZNF217 ZNF292 ZNF609 ZNF655 ZNF831 ZNHIT1 ZNRF2
